Paper: PMC10304383
Gene lists read by software from the paper's tables and supplementary files (Rummagene). Names were converted to human gene symbols, whatever the organism studied; row order is not kept.

Column: 12964_2023_1169_MOESM5_ESM.docx-0-Gene_name
Caption: (iBaq) were used as input for a protein network analysis (Fig. 3C, Suppl. Table **7**)  Additional file 5: Suppl. Table 7. Potential α‐catenin binding partners
Genes (33): ABLIM1, AFDN, ANK3, CAT, CD44, CEP55, CLMN, CTNND1, CYFIP1, ECD, EGFR, ERBIN, FERMT2, JUP, LPP, MAP4K4, NAP1L1, NAP1L4, NUMB, OCLN, PARD3, PDLIM7, PHACTR4, PLEKHA5, PTPN13, SCRIB, SNAP23, SPTBN1, STEAP3, TJP1, TJP2, TXNL1, YKT6
